Paper: PMC12197995 (part 2 of 2)
Source: Rummagene, which extracts columns of genes from supplementary tables. Genes are given as human symbols even where the study used another organism, and not in the table's order.

Column: mmc2.xlsx-Table_S13-Unnamed_7
Genes (89): TASL, DRC7, CFAP100, TEKT4, S100A12, MS4A6A, CIMIP1, CATIP, S100A8, C11orf16, SPATS1, CXCL11, LRRC74B, CFAP77, CFAP161, VSIG8, SAMD12, PZP, CIBAR2, CCDC81, OR2W3, CD36, CXCL10, CD164L2, HOATZ, C7orf57, LRRC71, DNAJB13, CFAP65, CDHR4, MS4A4A, PCDHA13, RNASE2, TRIM39-RPP21, PTPRCAP, CFAP299, HSPA6, RIBC2, TNFSF12-TNFSF13, VWA3B, ZNF180, TTC29, CCDC33, AFF3, TUBA4B, DNAAF3, TNFRSF10D, C22orf15, TMC4, DNAAF6, SCGB2A1, AVP, DNAI2, VWA7, SCT, NXPH2, PEDS1-UBE2V1, LRRC70, CFAP157, SLC47A2, LDLRAD2, SPINK8, DNAAF8, THEMIS, PKD2L1, WDR38, PTGES3L-AARSD1, WDR93, C2CD4B, ATP4B, CTAG2, FAM216B, MAP3K19, DLEC1, CFAP107, IRX3, TNNT2, RASSF9, RASSF10, MLKL, DTHD1, ADGB, CCDC60, C1orf87, AGBL2, ODAD2, STOML3, EFCAB12, SDR42E2

Column: mmc2.xlsx-Table_S13-Unnamed_14
Genes (593): SLC13A5, GJD2, TRH, BCL3, DCAF12L2, ZNF837, FFAR4, LUZP2, CMYA5, GLRA3, EBI3, ZFP69B, ZNF624, HOXD1, ICAM3, SLFN11, ASB4, RHOXF1, TTC32, ZNF283, ZNF101, KCNK13, BAG2, DNAJC16, GRIP2, CMKLR1, MASTL, SHISA2, SLC16A8, NTNG1, OSGIN1, ARPIN-AP3S2, PIEZO2, WDHD1, DCLK3, PTGES3L-AARSD1, SCGB2A1, S100A12, HDAC9, CD8A, C2CD4B, CATSPER2, MPP7, GJA4, ZNF595, GRIP1, ZNF620, STC1, FBP2, CEP44, FGF18, MMRN2, TH, DRD2, PCDHGA12, PJVK, DSCC1, DAPK2, NID1, ELMOD3, ACTA1, WNK4, PRIM1, ADRB2, VAV1, MAGEE2, CCDC120, ZNF573, RASSF10, PRSS12, IL36R, ABCD2, SEC24D, HAPLN1, KRT83, ZNF696, CRAMP1, AVP, PTGER3, ASXL3, PCDHGA4, RND3, FILIP1L, CALCRL, PLA2G4B, XKR7, LRRD1, CLPSL2, MYO16, TMEM266, SH3TC2, ITGA3, AHR, ENTPD5, ZNF497, CCNE2, PDE11A, ZNF707, MSANTD1, B3GNT4, INPP4B, CDCA5, GSTZ1, ACOT4, KCNJ2, ADGRL2, TRPV3, TRIP13, DNAAF19, CNTN5, SHPK, TRIM74, TMEM116, LRP2, FOSB, FAM187A, FRMD6, MFHAS1, MCC, CMC1, TXLNB, CCNF, CEP43, BMAL2, GOLGA8N, KITLG, TMEM221, ZBTB3, PCDHA11, SOX5, SAMD12, MTO1, NDNF, FBXL22, PTPRH, ZNF567, SFRP5, SLC22A5, TMEM200B, DNASE1, MAPK13, AFF2, PRSS35, NEXMIF, MAP3K6, EPB41, LGR5, CALHM1, WFDC1, ARSI, ATP10B, PALM2AKAP2, WFIKKN2, BCL6B, MICB, P2RX5, ADORA2B, FES, E2F5, HARBI1, ARHGEF33, COL8A1, NOS2, HTR1E, CDYL2, NHS, LY6G5B, GALNT12, TYRP1, ISM1, CASP1, PFKFB4, OXTR, TLL2, TP53TG5, ZBTB20, GLRA2, CCNJL, ZNF563, FEV, SLC17A6, GCH1, ZNF462, GNG2, ZBTB9, DACT1, ODAD2, STARD8, HSFX2, AMMECR1, ANKRD23, SLC6A11, CDCA4, ZNF26, PTH2R, FHL5, HEYL, TRPC4, BTBD16, PANO1, SKIDA1, DISP1, CASP4, CCDC15, ZNF843, SETD9, SCN9A, PAPOLG, CBX8, UTP20, NAV2, SKAP1, CHRNA1, RBPMS, SMIM1, CLDN2, ZCCHC18, PLEKHH2, KRABD5, BTN3A1, SOCS4, RUBCNL, PCOLCE2, NUTM2E, SNAP23, CRYGD, MFRP, HRH1, WNT5B, PCDHGA6, CCNI2, RBKS, TINCR, LHFPL5, ZFP92, ADAT3, CNTN4, TRAIP, SPMIP5, CLN6, HACD1, FST, ITPRIP, TEAD3, PROC, ZNF587, KIAA1217, ARHGAP6, PLN, CES3, GRIN2D, KCNJ13, CCT6B, ATP2A3, SLC6A20, TRIM58, NPAS2, CSNK1G1, ITIH2, PCDHA6, ACP4, SLC15A2, ARHGAP36, SVIL, TMEM200A, FOXF1, NEDD9, TRIM54, PCSK5, KISS1R, ZNF180, PIP5KL1, PRR19, TCF19, TNFAIP6, NHLRC1, EBF1, STH, LDAF1, ZNF507, ALG11, SPDEF, GOLGA6L9, AMIGO2, CNTN6, TMEM139, ZNF43, MYOM2, ETV4, AOC3, PCDHGB3, MESP2, NFATC4, CITED1, DNAJC22, SEMA3D, SV2C, CXCL5, HUNK, ZNF418, TSPAN8, MLIP, SP9, GCNT1, ZSCAN5A, ANKRD42, ABTB3, RAB6C, OSBPL10, P2RX6, GAL, CTHRC1, GUCA1C, LRRC37A2, CXCL1, FAM135B, CD93, PCDHGB6, VCL, VWC2, C1QTNF9B, AVL9, ALDH1A3, SOX11, CXCL8, MTFR1, MYBPHL, DYRK3, LGI2, CNTNAP5, PPP2R3A, METTL22, GRAMD1C, PPARGC1A, TEDC2, RNF125, ORC6, IL3RA, PCDH11Y, EGR2, PRRT4, SLC5A5, VAV2, PTK7, PCDHGA2, P4HA2, TNNT2, MAP10, WNT5A, C2CD4D, FSIP1, LYVE1, NMU, SPAG4, CARD11, CCDC102B, BIRC3, CD40, TSPAN12, KCNH5, HS3ST1, TENT5A, PBLD, DGKH, KCNE4, SERPINF2, PHF7, CD52, CEMIP, PYDC1, ABCC12, PROCA1, NKX2-8, CT45A1, PRRC1, RTP1, SLC26A4, CHAC2, CARD16, CRYBG3, PRLR, PRRG4, SRPK3, PEDS1-UBE2V1, SLFN5, KCNC4, ST8SIA2, RET, CDH3, BEAN1, TMEM238, ARID3A, ADAMTS18, OTX2, RXYLT1, WNT2, SLCO4A1, H3C6, BMP8A, MYO1B, OPRK1, CLIC2, FRMPD3, FAS, PRCD, INTS7, AMZ1, CT45A10, PLA2G7, CXCL11, GALNTL5, VWC2L, NANP, DMRT2, SIMC1, SUV39H1, FAAP24, TMEM100, COL4A1, MPZ, PTCHD1, RAB6D, KLHL13, LRCH3, TACR1, PRR11, PTPRG, PLAUR, GUCY1A1, PTGS2, OXT, ARSJ, LIPT2, ZNF585A, PAPLN, ARHGAP25, HSPA4L, ERFE, SYCE3, KIAA1549, TNFSF12-TNFSF13, KLK5, MCM2, FUT1, H2BC11, MUC20, CD36, ADAMTS9, UNC5D, GPC5, TCERG1L, ZNF239, MICOS10-NBL1, TOM1L1, XPNPEP3, LMF1, RBM24, TMEM171, NEK10, DDX60, ZNF551, KCND1, GPAT2, PRRG3, B3GALNT2, EIF4E1B, HTR3A, ZNF263, ITGA5, MXD1, CHRNA2, CENPH, NLRP2, ISY1-RAB43, DLX5, PTGIS, STAR, CBFA2T3, COL12A1, THEMIS, GNA15, KCNN3, SLC25A15, NUTM2A, C4orf50, ACTRT3, HSPA6, ZNF738, RBAK, FLRT2, LURAP1L, KIAA0040, ADM5, RPS6KA6, TRMT2B, ADAM19, IRAK4, PGF, ASGR1, SPATS1, SLIT2, REM2, TMEM243, CKLF-CMTM1, SULT1A2, TVP23C, KCNH8, CDC20, PRR4, PTPRCAP, MYCN, SLC13A4, ZWINT, CCNYL1, SH3BP2, IL13RA2, GUCA1A, POMK, RPS6KA5, SIK1, HHEX, MEPE, SHBG, CDRT15L2, NGFR, NTSR1, CXCL10, PPCDC, PRTN3, SPINK8, SLC25A45, ZNF552, KCNK7, LRRC32, BMP8B, IL1RAP, ACTG2, ZNF793, PAPSS2, UBASH3B, KCNT2, IL4R, TNFRSF10D, HMSD, TRERF1, GCNT4, PRR22, NEU3, KAZALD1, SERPINE1, SYTL1, NUTM2D, PMM2, XKR4, GPR68, PTPN14, CA8, EFNA2, OCA2, ANKRD34C, OTOF, TMEM255B, TRABD2A, KANK4, PMAIP1, SERPIND1, CRPPA, RECQL4, SYNDIG1L, LETM2, SPATA25, SCT, ATF7IP2, PLCH1, MS4A4A, CCDC122, PLEKHA1, POC1A, ZNF226, KCNG1, RDH12, TMEM86A, TCF15, SOSTDC1, DGKE, SLC2A10, IRAG2, MC4R, CHAC1, PRKG2, AP1S3, SPRYD4, ERAP2

Column: mmc2.xlsx-Table_S13-Unnamed_21
Genes (39): SLC26A4, CCDC171, NBPF12, SULT1A2, PLEKHH2, PDIA5, SHPRH, KDM8, SPAG4, SDIM1, FTCD, KEL, RASGEF1B, ABCA9, ZGRF1, CIP2A, CACNA1D, SEC24D, CEMIP, BRWD3, STC2, WDHD1, ACP7, SYCP2, ZNF507, BAHCC1, NAV2, CDK12, ATM, ZNF829, PTPDC1, PLA2G7, ZNF20, FBXO22, RTTN, ZKSCAN3, ZNF551, CCDC15, STH

Column: mmc2.xlsx-Table_S13-Unnamed_28
Genes (102): LRRC71, CFAP77, ALDH1A2, SLC47A2, CCDC39, TNFSF12-TNFSF13, DLEC1, CIMIP2C, TUBA4B, CFAP157, AVP, PEDS1-UBE2V1, C11orf16, VWA3B, TTC29, CASP4, CT45A1, S100A12, OR2W3, CD164L2, CCDC81, CD36, LRRC74B, TEX9, ODAD2, LRRC70, SERPINI2, C7orf57, MAP3K19, VWA7, DNAH12, IRX3, ZNF180, TEKT4, CCDC33, NXPH2, WDR93, PZP, VSIG8, CFAP251, EFCAB12, PROC, PCDHA13, CXCL10, RSPH10B, SDR42E2, TNFRSF10D, CFAP107, HOATZ, CCDC60, PTGES3L-AARSD1, LDLRAD2, TNNT2, THEMIS, C22orf15, CFAP299, FHAD1, C1orf87, DNAAF8, DRC7, SYTL1, DNAJB13, WDR38, STOML3, DNAAF3, AGBL2, ATP4B, SPAG17, RIBC2, SPATS1, DNAI3, CFAP141, HSPA6, ADGB, AFF3, COL8A1, ANGPT2, CATIP, PTPRCAP, DNAH2, PCDHA3, IQGAP2, CDHR4, S100A8, CFAP100, DTHD1, SCT, RASSF9, CFAP65, FAM216B, CXCL11, DNAAF6, CIMIP1, TMC4, ADAMTS9, DNAI2, C2CD4B, SCGB2A1, RASSF10, HBG1, SAMD12, CIBAR2

Column: mmc2.xlsx-Table_S14-Supplementary_Table_S14_Depression_and_suicide_specific_differentially_regulated_genes_identified_in_each_of_the_cell_types
Genes (309): LYZ, C5AR1, LMCD1, RHBDF2, CEP164, PALM2AKAP2, SACS, CLEC4A, YBX3, CD84, C3AR1, SLC16A3, SLC60A2, POU5F2, HK2, TIPE2, PABPC1L, DLL4, ADRB2, CASP4, LAT, TSPAN8, VSIG4, CFB, TEP1, NOSTRIN, EBF1, ENTPD1, TASL, ABCA9, MYO5C, HLA-DQA1, TMEM156, FERMT3, SLC52A3, PTPRC, STC2, FCGR2A, FOXS1, MAP7D3, ZNF493, SASH3, WBP2NL, LGALS9, STK3, PGM5, CMKLR1, CCL19, NTN5, SAMSN1, FHL5, SDIM1, DMRT2, ITPRIP, AOC3, PRAM1, CCDC17, HBG1, SYTL3, GALNT6, PNPLA3, KEL, ELF1, MLKL, IQGAP2, NEK8, TLCD2, NGFR, NXNL2, COL27A1, POU2F2, PCDHAC1, NPIPB3, MAFF, ICAM1, LAIR1, LILRA4, TCEA3, SYTL1, THEMIS, HAVCR2, EBLN2, NFAT5, SAMD4A, CNKSR3, SHROOM4, ADAMTS14, CCDC142, RNF213, CEMIP, GRAP, TMEM106A, ACSL5, CD86, GPR183, TEAD3, LRRC32, OAS2, ROBO4, CD93, NBPF11, CFH, SERPINA1, DRC12, GATA2, SAPCD1, NKG7, C22orf31, TIMELESS, ATM, GIPR, DDB2, CARD11, LLGL2, FOXC1, ZNF497, LAT2, CMTM7, NEXN, SERPINE1, NCF1, DAPK2, SLC15A3, SMAD6, LCP1, CPAMD8, MRGPRF, ZNF563, MS4A6A, SRARP, ADGRL4, ARSI, SLC43A1, ARID3A, TTLL9, FCGBP, CRAMP1, ALOX5, SH3TC2, NPIPB6, PTPRB, EBI3, PRRG4, ACP7, SYNE3, BRCA1, MPHOSPH9, LDLRAP1, IFI30, LTBR, KANK2, FGR, FCGR1A, LILRB4, CNTRL, PTPRCAP, LILRB1, CRYBB2, MKRN3, XAF1, CCDC180, STAC3, TBX2, SYK, ABI3, ITGA2, IP6K3, CSF2RA, HSPB7, HLA-DOA, ADAMTS18, SMIM5, MS4A7, MATN3, TLR2, MAP3K8, FAM178B, SAP25, NFASC, THSD4, COL1A2, C19orf33, GNLY, PTH2R, LSP1, WWC2, LOXL3, BTBD16, APOBR, COL8A2, ERG, SCIN, SP110, PTGDR2, CTSS, BCL6B, RNASE2, PTAFR, PRRX1, LRRC63, IL32, TBXAS1, PTPN6, TMEM204, SELL, PTPRH, FXYD5, FOXF1, RGL3, SLC1A5, ZNF234, KDR, CECR2, NCKAP1L, GIMAP1, UNC13D, TMEM190, HPGDS, CDA, DZIP1L, ZFHX3, HMSD, NBPF12, ITIH5, CFAP91, MS4A4A, NFKBID, PLAUR, CYP4F3, PZP, KANK4, TLR7, ZMYND15, RUFY4, SNRK, TLR10, RBPMS, NPIPB11, SCN9A, B4GALT1, ST6GALNAC1, THAP6, HSD17B3, SULT1A3, NEK3, ITGA5, AGO3, SLPI, NID1, FAM167B, ATP10B, FGL2, TIFA, GGT5, IL18, CASP1, POLN, MMP2, CLCN2, DNAJC22, STH, CFLAR, NIBAN1, PIEZO2, GPR4, FPR1, CYTL1, IBSP, ATAD3C, ECSCR, SVIL, ENOSF1, CYTH4, SKAP1, CCL3, ALMS1, ZCCHC9, CLEC9A, ANGPT2, TTC34, LAMA2, IGSF6, EMCN, C1orf162, SLC38A11, BCL2L12, STARD9, PLK3, TCP11L2, TNFRSF10D, MUC20, BLNK, KCNK6, APOBEC3C, MAP1LC3B2, OMD, MRAP, PARVG, ITIH4, VWCE, ARHGAP45, TNFRSF1B, PPP1R13L, RNF122, ZGRF1, AP1S3, ADAP2, ARHGAP30, LRAT

Column: mmc2.xlsx-Table_S14-Unnamed_1
Genes (200): MEF2B, CFAP299, TEKT4, ODAD1, OR2W3, KIF6, CEP112, ZNF223, MYOT, RPGR, NUTM2E, FSIP1, DNAAF6, OCA2, TRH, CNTLN, PDLIM2, AKR1C2, CCL5, SH2D4A, FAM81B, RASSF9, PCDHGA11, WWTR1, C11orf16, SPATS1, KIF27, TTC29, CFAP45, CLIC3, LRRIQ1, HMX1, NHLRC4, C1orf87, TMEM132E, RIBC1, RASSF10, CFAP300, PCDHGA10, CIBAR2, PCBD2, DNAI3, FLACC1, RIBC2, ZNF737, NEK5, CFAP107, AK9, IRX3, KIAA2012, PTGES3L-AARSD1, SLC47A2, CFAP77, DRC3, TNFRSF6B, VWA3B, ST6GALNAC2, C2CD4B, CCDC39, TEAD2, ADGB, PIRT, CATIP, DNAI2, CALCRL, MEX3A, PGAM4, AGBL2, ZBED6, CFI, TMC4, DSP, AZGP1, PMAIP1, LRRC71, GBP2, FGF18, DNAI1, LHFPL5, TUBA4B, HEYL, POP1, CCDC60, C10orf105, CASQ2, BCL3, FLT3LG, ZNF559, ZNF383, DCLK3, POSTN, GLI3, COBLL1, PPP1R42, CMYA5, LRRC46, IL6R, TRIM39-RPP21, NXPH2, TEKTIP1, NME6, NXNL1, JMJD7, ACSM5, GBP1, CFAP73, ISY1-RAB43, REST, ADORA2A, ITPR2, SPAG17, ANKRD62, ZNF41, ARSJ, NHEJ1, CASTOR2, WDR38, ALG11, MC4R, SOX6, HEY2, DHX35, RAI14, PCDHA13, CFAP43, SERPINA3, CCDC191, CCDC170, BRWD3, PARD3B, WRN, CDHR4, CIMIP2B, ARMC3, CT45A1, DNAAF3, WDR93, EFCAB11, IRX1, KCNJ16, TNFRSF11B, HOATZ, BARD1, PEDS1-UBE2V1, SEMA3F, C9orf50, CFAP65, RAD51AP1, STOML3, ALDH1A2, STARD8, SMC5, DMKN, ANKRD30B, CFAP100, DPY19L3, FAM216B, FABP4, CD36, MYOZ1, LRRC74B, SYCE3, CSKMT, CD109, CFAP157, FAM111A, STC1, MAP3K19, CREB3L4, KIAA0040, ATP2A3, CIMAP1B, KATNAL2, SPAG6, ORAI3, ANG, NCKAP5, MYL3, GPAT2, H1-4, CLEC2B, PARP9, MRE11, SOCS3, LRRC70, CENPC, C7orf57, GPATCH2, S1PR2, CCDC18, CIP2A, CCDC121, AMH, FOXJ1, CHI3L2, DTHD1, CHD1, PKIB, CCDC110, LDLRAD2

Column: mmc2.xlsx-Table_S14-Unnamed_2
Genes (99): CKMT2, SOX3, WNT10A, IL4R, SLC25A53, CXCL8, ACTG2, FMOD, LRTOMT, AQP5, ROR2, IL18BP, MYLK3, STK38L, EXPH5, KIF7, SMTN, PTGS2, ODAD2, ZNF501, TEX26, MGARP, NR0B1, TP53I3, IRF1, C19orf38, CCDC160, ZBTB38, DACH1, ST8SIA2, ZSCAN31, NOS3, SPINK8, CCDC154, EFHC2, A2ML1, ZNF423, PDLIM3, PPP1R3G, TMC8, STXBP2, CES1, HSPG2, APOA1, FEV, MDFIC, TRAF3IP2, CFAP58, CLDN1, APOL3, CXCL1, ISM1, IRF5, ALDH1A3, PKN3, HYAL1, IMPA2, ENDOU, SIAE, ARPIN-AP3S2, PRR5L, ABCC9, HPDL, PGCKA1, ACSS3, ATP11A, FAAP24, S100PBP, ANGPT1, TMEM220, CD300A, TGIF2, HEBP2, CHODL, TMSB15A, NAV2, ARHGAP42, ADAMTS9, ASB4, MARCHF3, CXCL11, ACOX2, PYROXD1, FAM47E-STBD1, RHOD, DYNLT4, DND1, ANXA3, GIMAP5, IRF8, TSPAN12, PDGFC, TNFSF12-TNFSF13, NXT2, DOCK6, SOX7, PRKD3, GGACT, ATP10A

Column: mmc2.xlsx-Table_S14-Unnamed_5
Genes (73): C1orf87, ODAD2, CATIP, C7orf57, PZP, CDHR4, MAP3K19, VWA3B, RIBC2, TMC4, EFCAB12, TRIM39-RPP21, LDLRAD2, DNAJB13, TTC29, CTAG2, CXCL11, CFAP161, HOATZ, CXCL10, TNFSF12-TNFSF13, CIBAR2, SDR42E2, LRRC74B, MLKL, VSIG8, ATP4B, SLC47A2, DNAAF3, CFAP107, RASSF9, C2CD4B, LRRC70, MS4A4A, CCDC81, C22orf15, SCGB2A1, DNAAF8, CD164L2, CCDC33, C11orf16, DTHD1, CIMIP1, AGBL2, PTGES3L-AARSD1, TEKT4, CFAP299, DLEC1, TUBA4B, PEDS1-UBE2V1, LRRC71, CD36, WDR38, CFAP65, S100A12, STOML3, DRC7, MS4A6A, FAM216B, CFAP100, DNAI2, CFAP77, RNASE2, CFAP157, CCDC60, SPATS1, HSPA6, PTPRCAP, TNFRSF10D, WDR93, SPINK8, DNAAF6, RASSF10

Column: mmc2.xlsx-Table_S14-Unnamed_6
Genes (6): CLDN2, SLC16A12, PRLR, F5, OTX2, C14orf180

Column: mmc2.xlsx-Table_S14-Unnamed_8
Genes (117): S100A12, STC1, PRLR, IL4R, RPS6KA5, ADAMTS18, PRCD, SRPK3, TMEM139, PPP2R3A, CCNJL, NUTM2A, GSTZ1, ICAM3, ATP10B, CT45A1, ZNF624, CCNYL1, DNAJC22, NUTM2D, LGR5, IRAK4, MYBPHL, PRR4, KCNK7, PCDHGA12, ZNF585A, KRABD5, NKX2-8, C1QTNF9B, RECQL4, ERAP2, GNG2, RNF125, BMAL2, LRP2, CRAMP1, IL1RAP, SLFN5, CT45A10, GPAT2, FSIP1, SCT, SLC13A4, TRMT2B, MFRP, ZNF283, TSPAN12, AVL9, SKIDA1, FAAP24, BMP8B, TCF19, SYCE3, TXLNB, INTS7, HMSD, SLC15A2, ETV4, UTP20, OTX2, HEYL, SH3BP2, BTBD16, ZBTB3, SERPINF2, POMK, PLEKHA1, CHRNA1, LRCH3, ENTPD5, ZNF696, TNFSF12-TNFSF13, SUV39H1, SCN9A, ACP4, THEMIS, ZWINT, H2BC11, PPCDC, PRSS35, FBP2, ADAT3, PRR22, P2RX6, PTPRCAP, SOCS4, CDH3, TRPC4, OTOF, NLRP2, LY6G5B, TTC32, ZNF43, KCNJ2, CLDN2, SLC25A15, ZNF226, PAPLN, TP53TG5, ZNF462, CEP44, NEU3, CCDC122, SLC16A8, DMRT2, HOXD1, WFIKKN2, PFKFB4, ZNF843, MXD1, PTPRH, ZSCAN5A, AMZ1, SPATA25, PRR11, LUZP2

Column: mmc2.xlsx-Table_S14-Unnamed_9
Genes (93): CHAC2, PROCA1, CA8, PTGES3L-AARSD1, MEPE, ARID3A, SLC13A5, RHOXF1, PMAIP1, SLIT2, NID1, SAMD12, MPZ, ASB4, ARSJ, MCC, HSPA6, PROC, SPINK8, ODAD2, ZNF180, IL13RA2, PCDHGA4, NPAS2, BTN3A1, OXTR, SLCO4A1, TMEM255B, CCDC102B, VAV2, PCDHGA6, GUCA1A, HSPA4L, KIAA1549, SPATS1, TH, RBM24, TMEM238, ABCC12, FAS, ADORA2B, SOX11, MFHAS1, IRAG2, DGKE, RBAK, CITED1, C2CD4B, CASP4, STH, TRIM54, ZNF507, ATF7IP2, B3GALNT2, CHAC1, HRH1, C4orf50, PGF, PLAUR, ARPIN-AP3S2, TNNT2, SPAG4, MICOS10-NBL1, PCOLCE2, ARHGAP36, ALG11, BCL3, BCL6B, TCERG1L, SETD9, FST, SVIL, TINCR, KCNG1, PANO1, ANKRD42, GJD2, DDX60, EGR2, CXCL5, PTGIS, ISY1-RAB43, CD93, NHS, TEAD3, CCDC15, NMU, MAP3K6, DNAAF19, PLEKHH2, ZCCHC18, NAV2, PTPRG

Column: mmc2.xlsx-Table_S14-Unnamed_12
Genes (13): BAHCC1, ATM, RTTN, RASGEF1B, KEL, FTCD, STC2, PTPDC1, CEMIP, NAV2, PDIA5, ABCA9, WDHD1

Column: mmc2.xlsx-Table_S14-Unnamed_17
Genes (65): RIBC2, PZP, CD36, CD164L2, CIBAR2, DTHD1, FAM216B, WDR93, TNFSF12-TNFSF13, C2CD4B, SPATS1, C11orf16, DRC7, CASP4, ATP4B, LDLRAD2, ODAD2, DNAI2, TTC29, PEDS1-UBE2V1, RSPH10B, STOML3, DNAAF3, WDR38, DLEC1, CCDC81, PTGES3L-AARSD1, CDHR4, VWA3B, LRRC70, COL8A1, TEKT4, CIMIP2C, EFCAB12, DNAJB13, TUBA4B, C22orf15, VSIG8, CFAP65, SLC47A2, C7orf57, S100A12, RASSF9, TMC4, CFAP299, CCDC60, CIMIP1, MAP3K19, HOATZ, RASSF10, LRRC71, CFAP157, DNAAF6, CATIP, DNAAF8, AGBL2, CFAP77, C1orf87, LRRC74B, TNFRSF10D, SDR42E2, PTPRCAP, CFAP100, CFAP107, HSPA6

Column: mmc2.xlsx-Table_S14-Unnamed_18
Genes (9): OTX2, SPINK8, CLDN2, SERPINE1, PLBD1, PRLR, F5, CTAG2, C14orf180

Column: mmc2.xlsx-Table_S19-Supplementary_Table_S19_Module_and_hub_genes_identified_in_each_cell_type
Genes (18): CFAP126, DNAI2, TEKT4, CIMIP2B, DNAAF3, TEKTIP1, CCDC39, EFHC2, ODAD2, CFAP77, DNAAF6, CFAP161, CFAP45, HYDIN, CFAP107, DNAI1, ODAD1, RIBC2

Column: mmc2.xlsx-Table_S19-Unnamed_1
Genes (20): CCR1, PTPRC, SELL, TLR7, FCGR1A, CTSS, ITGB2, ICAM1, TLR2, FCGR2A, CXCL1, CD86, CCL3, IL18, FPR1, CASP1, ITGAX, ITGAM, CXCL8, C3AR1

Column: mmc2.xlsx-Table_S19-Unnamed_2
Genes (12): CD86, TLR2, FCGR2A, CTSS, IL18, ICAM1, TLR7, CCL3, CASP1, PTPRC, FCGR1A, SELL

Column: mmc2.xlsx-Table_S19-Unnamed_3
Genes (16): TEKTIP1, CIMIP2B, DNAAF3, ODAD1, CCDC39, CFAP77, RPGR, CFAP45, RIBC2, DNAAF6, TEKT4, CFAP300, DNAI2, CFAP107, DNAI1, ARMC3

Column: mmc2.xlsx-Table_S19-Unnamed_6
Genes (7): CIMIP2C, CFAP107, RIBC2, CFAP161, CFAP77, TEKT4, TEKT1

Column: mmc2.xlsx-Table_S19-Unnamed_9
Genes (5): CFAP77, CFAP107, TEKT4, RIBC2, CFAP161

Column: mmc2.xlsx-Table_S19-Unnamed_12
Genes (28): VCAM1, CD86, CSF1R, ICAM1, CCL2, CCL19, CD68, CASP1, CD8A, CCR1, PTPRC, FCGR3A, CD40, TLR2, IL18, NFKB1, CCL3, ITGB2, ITGAM, TLR7, SELL, CCL5, ITGAX, CXCL10, TNFSF13B, CXCL8, FCGR2A, CX3CR1

Column: mmc2.xlsx-Table_S19-Unnamed_13
Genes (32): VCAM1, PTPRC, FCGR2A, CXCL8, CSF1, CXCR4, CASP1, CXCL10, CXCL12, TLR2, CD44, IL18, MYD88, CSF1R, CD68, ICAM1, TYROBP, ITGB2, ITGAX, NFKB1, CD86, CX3CR1, FCGR1A, SELL, CD40, CCR1, TNFSF13B, CCL3, CCL5, FCGR3A, CD8A, ITGAM

Column: mmc2.xlsx-Table_S19-Unnamed_16
Genes (20): NUP85, NUP54, NUP155, NUP98, NDC1, NUP37, NUP214, NUP160, NUP88, NUP205, NUP43, NUP107, NUP153, NUP188, NUP58, GLE1, NUP50, NUP210, NUP35, SEH1L

Column: mmc2.xlsx-Table_S19-Unnamed_19
Genes (8): TLR7, IRF8, CD86, THBD, PTPRC, TLR2, IRF5, SYK

Column: mmc2.xlsx-Table_S19-Unnamed_24
Genes (13): TEKT4, DNAAF6, DNAAF3, CIMIP2C, TEKT1, DNAI2, CFAP107, ODAD1, CFAP77, DNAI1, RIBC2, ODAD2, CFAP161

Column: mmc2.xlsx-Table_S19-Unnamed_27
Genes (5): TEKT4, RIBC2, CFAP107, CFAP77, CIMIP2C

Column: mmc2.xlsx-Table_S20-Supplementary_Table_20_DisGeNET
Genes (10): TNFRSF1B, NGFR, BRCA1, SERPINE1, TIMELESS, CMKLR1, KDR, SERPINA1, STARD9, IL18

Column: mmc2.xlsx-Table_S20-Unnamed_12
Genes (6): ADORA2A, REST, IL6R, CMYA5, TRH, MC4R

Column: mmc2.xlsx-Table_S20-Unnamed_24
Genes (5): NOS3, IMPA2, PTGS2, CXCL8, FEV

Column: mmc2.xlsx-Table_S20-Unnamed_60
Genes (9): SLC6A15, CRY1, PROM1, RORA, TNFRSF1B, ATXN3, SLC6A13, KCNK2, IGF1

Column: mmc2.xlsx-Table_S21-Supplementary_Table_21_PsyGeNET
Genes (32): ST6GALNAC1, TSPAN8, NGFR, NFASC, PTPRC, TNFRSF1B, CYTL1, ADRB2, SLC1A5, SERPINE1, ICAM1, THEMIS, TLR7, SERPINA1, BRCA1, DLL4, KDR, PTPN6, MMP2, OAS2, ATM, STH, TLR2, TIMELESS, FCGR2A, CSF2RA, CMKLR1, ITIH4, IL18, LILRB1, HPGDS, APOBEC3C

Column: mmc2.xlsx-Table_S21-Unnamed_11
Genes (14): IL6R, CD36, CMYA5, ADORA2A, EFCAB11, ALDH1A2, KIAA0040, NCKAP5, REST, MC4R, H1-4, SERPINA3, SOX6, TRH

Column: mmc2.xlsx-Table_S21-Unnamed_22
Genes (9): IMPA2, PTGS2, ABCC9, CXCL8, ST8SIA2, NAV2, FEV, ZSCAN31, NOS3

Column: mmc2.xlsx-Table_S21-Unnamed_44
Genes (6): H2BC11, THEMIS, LRP2, OTX2, BMAL2, GSTZ1

Column: mmc2.xlsx-Table_S21-Unnamed_55
Genes (8): OXTR, STH, NAV2, TH, GJD2, FAS, EGR2, NPAS2

Column: mmc2.xlsx-Table_S21-Unnamed_66
Genes (228): GRM7, CDH5, SLC67A1, PRIMA1, DCDC2, TNXB, AMBRA1, NKAIN1, TIMELESS, GCLM, GMIP, RNF123, PTPN6, MPPE1, CACNA1A, AGO2, ADARB1, IL18, PIK3CA, RECK, TNFRSF1B, MCM5, SLIT3, HLA-DQB1, HTR7, UCP2, AGA, ABCB1, TLR2, CCNA2, ABCC9, IKBKE, PPARG, CHRM4, SLC29A1, NDST3, TAP2, VWF, TYROBP, RGS6, CUX2, FZD4, SLC1A6, C9orf72, NPY2R, CRY1, ZNF74, TOP3B, NFKB1, ULK4, DLGAP2, GABRA4, DRD5, LRP8, CHRNA4, SLC6A12, LGI1, CYFIP1, RELN, SLC46A1, PPP3CC, GRB10, NOTCH4, PLCXD3, CDH11, RAPH1, ERBB4, LDLR, NNMT, LARS2, SBNO2, KCNH1, IPO11, ST6GAL1, SP4, ANAPC1, ADCY7, NOS3, PAWR, MYD88, DORIP1, AGER, HDAC4, SIRT5, HAMP, CDH12, GRK5, WNK3, HDAC6, SLC6A13, SYN3, BDNF, HCN1, SLC1A5, PSEN2, ARHGAP18, POLG, PLA2G4A, PDIK1L, SHMT1, TLR7, CDC42EP3, KCNK2, FGF17, PHLDA2, GRM8, RORA, ATXN3, CTSK, PHETA1, PSPN, MSS51, ATXN1, CACNA1C, HPS4, GNB3, MTOR, XRCC4, GGH, APAF1, GABRG3, ST8SIA4, MYO5B, CSMD1, PTPRC, KCNS3, ST6GALNAC1, CSF2RA, LHX6, BCL9, GRM1, IDE, CAV1, ITIH4, RAPGEF6, MCHR2, RGS1, SP3, CNNM2, PENK, LILRB1, CD14, EFCAB11, TENM4, DLX1, MMP2, ABI3BP, KLF5, GRIN3A, SSTR3, SLC30A4, AP3M1, TSNARE1, ADNP2, EHHADH, OSBPL5, TGFBR2, SLC6A15, PNOC, MDGA1, ASAH1, SERPINA1, STAB1, GRM2, CD34, PDGFRB, NPY1R, CACNA1D, VPS13A, CYP2E1, UNC5C, CDH8, KLF11, B3GNT2, ICAM1, UFD1, HSPA1L, CSMD2, PLAT, PALB2, DNMT3A, LRRK2, CYP26B1, BMAL1, VIPR2, H1-4, DRD1, DCC, PROM1, JAG2, PER2, KCNK9, HPGDS, MC1R, EML5, FN1, JAG1, GNB1L, GEMIN4, XRCC3, ADCY8, HMOX1, TNFSF13B, FBP1, HTR2C, ITGAM, CYP11A1, MED12, NGF, GRM4, ZSCAN31, ALDH1A2, SOCS2, ABCA1, IGF1, BRD1, FCGR2A, GRIK3, SLC29A3, CYTL1, EDEM1, ITGA9, HTR5A, HTR1F, PTGS1, ADRA2A, PDE10A, DLL4
